Paper: PMC11214266
Gene lists read by software from the paper's tables and supplementary files (Rummagene). Names were converted to human gene symbols, whatever the organism studied; row order is not kept.

Column: mmc1.pdf-36-Unnamed_16; mmc4.pdf-45-Unnamed_16
Genes (7): KANSL1, LRRC37A2, ARL17A, LRRC37A, ARL17B, LRRC37A3, RDM1

Column: mmc1.pdf-37-Unnamed_1; mmc4.pdf-46-Unnamed_1
Genes (7): PCDHB15, PCDHB8, PCDHB14, PCDHB12, PCDHB13, PCDHB9, PCDHB10
